Paper: PMC11932125
Source: Rummagene, which extracts columns of genes from supplementary tables. Genes are given as human symbols even where the study used another organism, and not in the table's order.

Column: jir-18-4213.nxml-Table_1-Genes
Genes (28): ISG20 CCL3L3 IFIH1 PI3 CMPK2 TNFAIP3 KLK14 IGFL1 KLF4 ISG15 IFIT2 CCL5 IL1B CCL3L1 HBEGF RSAD2 IL17A HMOX1 EGR1 GAPDH IL1A NCF2 FLI1 CCL3 OAS2 OASL IFIT1 IL6
